Paper: PMC11481226 (part 1 of 2)
Source: Rummagene, which extracts columns of genes from supplementary tables. Genes are given as human symbols even where the study used another organism, and not in the table's order.

Column: ADVS-11-2309588-s004.xlsx-Table_S1-GeneID
Genes (724): BPHL, PQBP1, PPP2R5D, AZIN2, MPPE1, SSH3, PGAP3, U2AF1L4, U2AF1, VPS52, RABL6, STRIP1, RCHY1, HAUS7, DDB2, SFI1, CIT, OTUB1, PTPN6, VPS13B, ILK, CTSA, ABCA7, ILF3, HELZ2, DGKZ, NKTR, INTS3, MSH5, MSTO1, ZBED11, CEP63, ABCD4, IL17RB, IZUMO4, NMRAL1, TLE2, ANKRD52, DMPK, ZFAND2B, ARGLU1, KRTCAP2, MOK, B4GALNT1, FASTK, SKP2, STAMBP, RABGGTB, PAPOLG, P3H1, ANKRD13D, IFT140, NPHP1, CDK11A, BAP1, BOC, OBSL1, COQ8B, RPAIN, PLD2, TMEM208, METTL23, IL11RA, B4GALNT4, SUPT7L, TMEM175, PLEKHJ1, CTPS1, ZDHHC6, HID1, NDRG4, GORASP1, NR2C2, LOC102724594, RPS6KB2, SUGP2, NPIPB4, DDX11, SH3TC1, KRIT1, MACF1, TAFAZZIN, CARD8, TPCN1, MIDEAS, ESRP2, NPR2, RBL2, TSLIG3C, POLM, RASSF4, SLC9A5, TCTN1, SELENBP1, CCDC9B, DHRS1, ARHGAP27, DPAGT1, ALS2CL, WDR70, CPSF7, OXA1L, SRRM1, TJAP1, ZSWIM8, GGA2, BTN3A3, ACBD4, NEURL4, MAP3K6, CHMP1A, MIB2, BET1L, PRAME, ABHD17A, BACE1, TRA2A, EZH2, UBE2T, RAF1, HAGHL, ZFYVE19, HNRNPA2B1, TEPSIN, PTCH1, THOC6, POMT2, UAP1L1, OGT, SGSM3, ZWINT, ITGA7, FBXW5, NAPRT, LPCAT4, RHBDF2, FCSK, USP21, AP3B2, CYTH2, PSMA1, SLC12A4, MAP3K12, CXXC1, HMGN1, ACAA1, VAMP1, MROH1, EFHC1, TMEM107, AUP1, SLC25A37, NPHP4, ARAP3, SLC75A1, RFNG, CCNK, CARD19, HMG20B, MEGF6, RAB24, NAA40, OFD1, WDR91, HDAC8, LIMD2, CHKB, PPM1M, ATG16L2, TTC19, MCM3AP, RBM6, CFAP70, KCNAB2, ACP6, TRAPPC6B, EIF2B5, NUP85, MUS81, EWSR1, ENDOV, PCSK7, PABPN1, LRP8, C6orf136, BAIAP3, BIRC5, TCIRG1, MED23, PHKG2, PDE4A, ING4, PTPRM, RHPN1, HAUS5, RAD52, UBXN1, FAN1, KDM6A, SPAG4, ZFPL1, MOV10, FLNB, MSL3, FAM133B, CCS, PGAP2, CFB, ATP13A1, CCDC24, FMNL1, DDX3X, YPEL4, TPP1, RMND1, CDC42SE1, NBEAL2, ASZ1, CDK5RAP2, GCDH, STARD3NL, SCARB2, QKI, TRPM4, CSNK1G2, CC2D1B, ARL6IP4, UBL5, CSNK1D, TMEM231, NT5C, DENND5A, FAM219B, GUK1, RNF213, STAT2, VARS2, SETD5, DUS1L, PILRB, ATG4D, CSTPP1, SLC22A5, TBC1D20, MYD88, ZNF3, RPS24, EGFL8, WDR6, RGS11, HNRNPH3, ATXN7L2, KMT2B, PLK3, NAT9, ARHGEF40, P4HTM, PLSCR3, RGL3, DALRD3, CCDC136, MRPS22, RBM25, HINT1, MICALL2, EPHB6, MARS1, DXO, SMAD4, KRI1, SEPTIN4, SMTN, PITRM1, NEIL1, TRMT13, RABGGTA, MITD1, HMBS, ATF3, TMEM259, AKAP8L, RPGR, HSPD1, WDR11, SIRT6, CENPT, FAHD2A, DENND4B, ALPK1, FLOT1, SPHK1, WDR45, MINK1, SMARCD3, NCKIPSD, GSTK1, PHF1, BMAL1, COL7A1, TMEM222, SDR39U1, ZNF789, SRSF2, UCKL1, HERPUD2, CLCN7, SBF1, LRRC51, DNAH5, SPMIP8, UBXN11, CCN1, CYP4F12, ZNF276, MDGA1, ASPSCR1, CCDC14, SKIC2, RNF123, OS9, BTN3A2, MUTYH, AACS, FBXO7, SCRN2, MED12, NDUFAF7, FADS3, SNX22, DZIP3, PITPNM1, PRPF40B, CIAO1, FCHSD1, GLA, ERLEC1, KHDC4, LLGL1, CUL7, CRELD1, OSBPL7, ANKZF1, GTF3C1, CLTCL1, GTF2H4, SPSB3, FMR1, PORCN, DDX39B, KCNN4, KLK4, NOTUM, PLEKHH2, PTPRS, SPG7, HEXA, DRC4, ULK2, NICN1, SPEF2, TMEM41B, CREB3L4, UVSSA, SLC35H1, HDAC10, ACADVL, RAB26, GTPBP2, ITPRID2, SLC37A4, HIP1R, RAB4B, PFDN5, DGKA, CPSF1, MRNIP, FANCI, RAPGEF3, GNPTG, PSME1, HFE, MLXIPL, DRG2, IGSF9, ZNF692, MFSD8, TTC31, TRMU, CDK20, PCBP4, PIGT, RALGDS, CDCA7, LRP1, ROBO3, PWWP3A, TONSL, PLCD4, MARCHF6, PABPC4, ZNF517, S100A13, BAX, DNAJC2, CCHCR1, SZT2, SHMT2, CARD14, PICK1, PRKRA, CAMK1, COMMD3, TMEM184A, PRR14, ESYT3, PNCK, CTSZ, PIAS3, E4F1, EXOSC2, WDR62, IFT172, POLR1C, SYVN1, GMPPA, ALDH16A1, MKS1, APBB3, MXD3, BBS2, POMGNT1, ASPM, CCDC82, ADGRB2, LLGL2, RBM3, SIRT7, NSUN5, NR2C1, NECAP1, MAN2C1, CHRD, ABCC3, MTG1, NHS, TRPT1, RANGRF, ZNF655, TTLL6, AP1G2, NPEPPS, MPHOSPH8, ATG16L1, SPATA20, ATAT1, ARRDC1, BSCL2, TSEN2, TERF2, THOP1, COQ10A, MYO15A, IL32, ABTB1, IFT80, RPAP1, TXNRD2, KIF22, RPS6KL1, CTSF, AFTPH, RBM39, OPLAH, LRRC46, SPIN3, TAF1D, ZGPAT, NME4, FKBP15, SLC5A6, GPAA1, WDR90, RSRC2, KLHL35, TDG, CERT1, SETDB1, HEXD, ADCY6, PLXNB1, CHTF18, CFAP119, CDK10, TIMM21, ACD, PI4KA, ARSA, FRMD5, BAZ2A, RAB15, RNF44, PSMB10, C1orf35, ITGA2B, GDPD3, TOP3B, ATP13A2, STARD5, KLHDC2, JMJD7-PLA2G4B, CLK3, THADA, TSPYL2, MAPKBP1, NRBP2, EML3, HPS4, EIF4A2, TAF6, SNX27, SUN1, INPPL1, PAXX, SYNE4, RUSC1, IMPDH2, GALT, RAB37, ARHGEF16, RHBDF1, SEMA3B, MIIP, ANKLE1, NME3, AMT, BAIAP2L2, KAT6B, SUN2, SH3BP2, ARAP1, ELMOD3, MICAL1, LAS1L, COQ6, AP5Z1, E2F4, DDX55, NCAPD3, LIN37, PAN2, HSH2D, TMEM94, YJU2B, GPS2, TRIM27, DGAT1, TSC2, OGFOD2, HDAC3, COL1A1, SH2D3A, FBF1, YBX3, CDK5RAP3, RHOT2, CD46, GAK, UBXN4, RACK1, SLC26A6, PDZD7, BCO2, REV1, GIGYF1, NDUFA10, EEF2KMT, CNTROB, HNRNPH1, ORC2, PHF8, BTN3A1, VWA7, DHRS4L2, GGA3, TCEA2, TMEM161A, WHR1, CIRBP, RIOK3, MED25, HSF4, MTMR11, PPIL2, CD72, PAX6, C2CD2L, HTRA2, TMEM59L, SRSF7, SEMA4B, HDAC6, YKT6, HLA-A, RNF215, SNRPA1, MYO18A, SLC38A7, APC2, RP9, GRB7, DNHD1, RMC1, TTC12, LMLN, NEK9, PNISR, CDK16, PEX1, B4GALT3, WDR73, HDAC7, ARL16, CLK4, CUL4B, YBX2, ETFA, WDR54, C9orf72, CCNL2, EXOSC8, NECAB3, ZSCAN25, OVGP1, ACCS, HLA-F, QTRT1, UNC119, FLAD1, RPS15, COG4, TSEN54, PDZD11, SNRPE, ENO2, FAM111A, KNDC1, TRMT1, ZNF266, PLAGL1, IFT122, FBXL6, IARS1, NPRL2, TRIM41, REX1BD, IFT43, WDR55, ULK3, LMNTD2, SPACA6, LZTR1, EXOC7, SETD4, TPP2, VLDLR, CALCOCO1, ACAD8, XPOT, MTA1, KDM5C, GMPPB, IRF5, CEP290, POMT1, ABCC10, HMGN2, LARGE2, PSME2, POLG, MEN1, FAR2, RBM45, HSD11B1L, CPNE1, TMEM218, CTC1, TROAP, HGS, MVD, STAT6, NIT2, NUDT6, MYO15B, IL17RC, MAN2A2, LMNA, L3MBTL1, ERLIN2, CPLANE1, DDX1, ALDH3B1, PSMC3IP, TCF25, PPOX, RCCD1, TRABD, NAGK, AMPD2, THOC1, HCN3, TAF1C, GBF1, PLCD1, CAPRIN2, RGL2, LIMS2, NCAPG2, PSRC1, IFRD2, TANC1, BCKDK, METTL17, LRPPRC, XRCC1

Column: ADVS-11-2309588-s004.xlsx-Table_S1-geneSymbol
Genes (726): CRELD1, PNISR, FRMD5, NUDT6, BTN3A2, PIAS3, SPAG4, MFSD8, PABPC4, LRRC46, PSMA1, RNF44, IZUMO4, MYO15B, MTG1, TLE2, HMG20B, WDR70, OXA1L, FBF1, MUTYH, NR2C2, NCAPD3, CXXC1, YBX3, HMGN1, ENO2, DENND5A, GALT, ALDH16A1, KCNN4, YBX2, IMPDH2, PCBP4, TSC2, DGKZ, POMT2, CDC42SE1, CSNK1G2, C2CD2L, PRKRA, RBM25, COG4, FLAD1, THOC1, RPS6KL1, ADCY6, POLG, MAPKBP1, ESRP2, PRAME, PIGT, WHR1, HINT1, SCARB2, TONSL, YKT6, SRRM1, SEMA3B, OFD1, LRRC51, PILRB, FAN1, PSMB10, AP1G2, RASSF4, PAPOLG, GLA, DXO, RALGDS, TSPYL2, OS9, P4HTM, RPS24, HAGHL, FANCI, HSH2D, GDPD3, FMNL1, ZNF266, SCRN2, TRIM27, EZH2, HNRNPH1, VPS13B, BAIAP3, CLK3, SETDB1, ZNF3, MTMR11, RNF213, NDUFA10, GSTK1, SYVN1, PDZD11, PLK3, CAMK1, CUL7, KRI1, BACE1, MOV10, NAT9, LLGL2, S100A13, RABGGTA, MTA1, GBF1, IL17RC, NIT2, SLC25A37, COQ8B, ITPRID2, ERLIN2, GORASP1, REV1, MDGA1, SBF1, GNPTG, SELENBP1, NPHP4, SMTN, RMC1, L3MBTL1, MYO15A, WDR54, SHMT2, UBXN4, PHKG2, COQ10A, NBEAL2, RANGRF, PRR14, CREB3L4, PLXNB1, IRF5, TJAP1, ZFAND2B, CYTH2, HDAC3, ALPK1, BCO2, CHTF18, TTC12, NRBP2, STARD3NL, KNDC1, MSL3, ASPSCR1, VLDLR, IFT43, RPS6KB2, ETFA, NCAPG2, HEXD, KLK4, RAF1, TAF1D, KRIT1, TPCN1, THOC6, MRPS22, RBM6, KDM5C, ZNF789, LOC102724594, ABHD17A, CTPS1, KDM6A, NPEPL1, HDAC7, TMEM231, ITGA7, CSNK1D, VAMP1, RAB26, COL7A1, RPS15, STAT6, LAS1L, NEK9, SUPT7L, DDB2, DRG2, CPLANE1, ZSWIM8, BAIAP2L2, SETD4, CPNE1, CIAO1, ZFPL1, B4GALNT1, SNX22, AMPD2, AP3B2, CEP290, WDR11, ILF3, QKI, SPATA20, MOK, SKIC2, TCIRG1, FAR2, SUN2, MVD, CARD8, ZNF276, ACAD8, ELMOD3, HPS4, CLTCL1, RMND1, EXOSC8, B4GALT3, GTPBP2, ACD, IFT140, NEIL1, PLSCR3, EGFL8, PDZD7, ROBO3, ARHGEF40, PTPRS, GPS2, MICALL2, AUP1, ANKRD52, ILK, DDX1, NT5C, ZGPAT, TMEM107, GUK1, AFTPH, TXNRD2, ARSA, TSEN54, ULK3, TEPSIN, AMT, CCN1, OVGP1, BBS2, SYNE4, CNTROB, PLCD1, TCF25, RNF215, SRSF7, FMR1, RCHY1, TMEM41B, PPOX, HSF4, MED23, EML3, RAB4B, CCDC9B, THOP1, NMRAL1, ARL6IP4, SPHK1, ACCS, RGL2, WDR45, HERPUD2, MUS81, SZT2, PGAP3, LRP8, CDK5RAP2, NECAP1, GMPPA, TMEM222, ATF3, YPEL4, RBM3, RP9, MROH1, ACP6, HID1, SPEF2, CTSZ, CD72, ABTB1, ATXN7L2, TIMM21, NPR2, WDR55, MXD3, SPSB3, LPCAT4, MIDEAS, DENND4B, PABPN1, OBSL1, MAN2A2, CC2D1B, RSRC2, P3H1, CCDC82, RAB15, SDR39U1, KCNAB2, ALS2CL, SPIN3, CD46, RUSC1, FBXW5, GIGYF1, ING4, TRA2A, DHRS4L2, ARGLU1, RPAP1, MED25, PNCK, TMEM175, MSH5, UNC119, HAUS5, CFAP119, PSRC1, ZSCAN25, BTN3A3, TAFAZZIN, CLCN7, LMNA, SNRPE, FCHSD1, U2AF1, HMBS, TMEM208, PCSK7, NSUN5, ACADVL, UBXN1, UBL5, LMLN, SNRPA1, CTC1, MRNIP, LIN37, EFHC1, UVSSA, CCS, TPP1, TMEM259, PEX1, LMNTD2, BIRC5, MPHOSPH8, ALDH3B1, DZIP3, NME3, SPACA6, TRABD, KHDC4, RAB24, IFRD2, GRB7, COQ6, PLEKHJ1, OGFOD2, CALCOCO1, USP21, AP5Z1, CSTPP1, SRSF2, SLC37A4, ATG4D, C6orf136, PTCH1, RPAIN, MARCHF6, STARD5, LRPPRC, NR2C1, ATP13A1, TTC31, NME4, ULK2, TBC1D20, RHBDF2, NHS, PLAGL1, LLGL1, PICK1, SPG7, RBL2, EXOC7, FBXO7, NKTR, PHF1, PLCD4, GTF3C1, METTL17, PTPN6, MIB2, JMJD7-PLA2G4B, HCN3, DMPK, SH3BP2, GGA3, KMT2B, GAK, HSPD1, DRC4, CAPRIN2, GPAA1, IL32, PLD2, PITRM1, CDK5RAP3, HDAC8, DDX55, ARHGAP27, CCDC136, RFNG, DDX11, HDAC6, IL11RA, PRPF40B, MED12, KLHL35, HLA-F, BAX, SLC75A1, PSME1, SLC22A5, ABCC3, TMEM184A, DGAT1, PAXX, EIF4A2, PTPRM, GGA2, FAHD2A, IFT172, NPHP1, AKAP8L, ANKLE1, UAP1L1, BCKDK, HFE, SGSM3, DDX3X, BOC, RHPN1, LRP1, HSD11B1L, APBB3, ARL16, CTSF, NUP85, CFAP70, POMT1, INTS3, CHRD, E2F4, KRTCAP2, TTC19, PSME2, FASTK, SLC38A7, KAT6B, BMAL1, STAT2, CIRBP, CDK10, CIT, AZIN2, CDCA7, PAX6, NPEPPS, BET1L, LARGE2, C9orf72, PAN2, SUGP2, HELZ2, FBXL6, TOP3B, CYP4F12, HGS, MPPE1, RGS11, NCKIPSD, RHBDF1, C1orf35, U2AF1L4, TSLIG3C, RCCD1, DNAJC2, CERT1, SLC35H1, CLK4, XRCC1, PITPNM1, UBE2T, OPLAH, TMEM94, ACAA1, MIIP, POLR1C, B4GALNT4, NDRG4, SEMA4B, WDR6, MKS1, PORCN, APC2, STAMBP, CEP63, POLM, COMMD3, FAM111A, TAF6, LIMD2, ABCC10, WDR91, NPIPB4, SEPTIN4, RNF123, FADS3, TAF1C, FCSK, IARS1, ZNF655, BAZ2A, METTL23, ENDOV, EEF2KMT, SLC5A6, MITD1, DPAGT1, CCNL2, ATG16L2, HLA-A, MLXIPL, ESYT3, MINK1, EPHB6, SNX27, DUS1L, OGT, KLHDC2, ARAP3, DALRD3, SPMIP8, SLC12A4, ARAP1, SSH3, DGKA, ANKRD13D, COL1A1, RACK1, ATG16L1, TRPM4, SIRT6, POLR2J3, TRPT1, LIMS2, SIRT7, MSTO1, CDK20, RAPGEF3, GTF2H4, CPSF1, OSBPL7, MYD88, SMARCD3, TDG, PGAP2, TANC1, ATAT1, PFDN5, ZBED11, NICN1, TROAP, SFI1, NAPRT, HMGN2, POMGNT1, UBXN11, RPGR, OTUB1, CENPT, TRIM41, TERF2, TTLL6, RIOK3, CDK11A, MCM3AP, ABCD4, CHKB, TMEM59L, CCHCR1, SH2D3A, DDX39B, ASZ1, CCNK, TMEM161A, HNRNPH3, ZNF692, DHRS1, QTRT1, PI4KA, VWA7, E4F1, NEURL4, RHOT2, KIF22, ADGRB2, TSEN2, THADA, RAB37, NAGK, CHMP1A, ERLEC1, PQBP1, REX1BD, ARRDC1, MAP3K12, BSCL2, EXOSC2, CTSA, PDE4A, IGSF9, NPRL2, TMEM218, CCDC24, ZDHHC6, TCTN1, MICAL1, HEXA, CUL4B, NOTUM, TPP2, PSMC3IP, FAM219B, TCEA2, TRMT13, EWSR1, ANKZF1, MEGF6, CARD19, MARS1, FLNB, CDK16, PHF8, WDR90, HDAC10, TRMT1, PPM1M, AACS, MAP3K6, NAA40, MACF1, YJU2B, BTN3A1, SETD5, GMPPB, PPIL2, DNAH5, EIF2B5, SKP2, IL17RB, UCKL1, CCDC14, MEN1, FKBP15, NDUFAF7, ZNF517, BPHL, STRIP1, HTRA2, RBM39, HAUS7, CPSF7, RGL3, NECAB3, INPPL1, HNRNPA2B1, BAP1, ARHGEF16, PWWP3A, ATP13A2, FLOT1, ZFYVE19, IFT80, RBM45, ACBD4, LZTR1, SMAD4, ABCA7, VPS52, ORC2, RABL6, DNHD1, SLC9A5, HIP1R, GCDH, SLC26A6, IFT122, CFB, ITGA2B, TRAPPC6B, MAN2C1, CARD14, PPP2R5D, WDR73, RABGGTB, TRMU, SH3TC1, XPOT, PLEKHH2, MYO18A, FAM133B, SUN1, ASPM, WDR62, VARS2, ZWINT, RAD52

Column: ADVS-11-2309588-s004.xlsx-Table_S3-Gene
Genes (185): SNRPB2, EXOSC9, CLNS1A, TAF15, DDX21, DHX36, NUFIP2, RPS4X, FXR1, PNN, IK, RPS23, RDH10, RPL18A, H3C15, LUC7L3, RPS24, RSL1D1, ILF3, RPL10, SCARB1, SRPK2, STAT1, HSPA6, GTPBP4, DDX5, SRSF3, SAFB, RBBP6, RBM10, SNRNP200, RPL3, DYNLL1, DDX1, SRRT, RPL28, AQR, NOP56, G3BP2, U2AF1, MRPS27, PLRG1, CPSF1, SRPK1, CDC5L, RPL17, LMO7, HNRNPUL2, ESYT2, THRAP3, RPS8, MRPS18B, PWP2, TSLIG3A, SIPA1L3, NNT, DNAJB6, RPL18, EIF4G2, SRRM2, ACIN1, ANLN, NCBP1, CSNK1D, MRPS35, PGAM5, TBL2, CPSF4, RPA1, ATXN2L, PRPF6, RPS9, SRSF6, SRSF7, FXR2, RPS16, FBLL1, MRPS17, MRPS9, RPL10A, TRA2B, RER1, ZNF622, SRSF10, RPL4, RPS26, RBM39, WTAP, DAP3, VIRMA, MRPS28, SLTM, JMJD6, USP7, IMPDH1, TOMM22, PRP4K, ATXN2, CDK1, SUGT1, BUD31, POR, HLA-A, RNPS1, FMR1, LARP1, ITPRID2, MKI67, EIF4A3, RBMX, HNRNPR, XRN2, RPS18, ZC3HAV1, STON2, HNRNPLL, RPS11, PTCD3, ERH, PLK1, PPP1R9A, EPB41, SLC25A11, MRPS25, ITPR3, SPATA7, SCD, BRIX1, MRPS10, UPF1, NOP58, SSBP1, HSBP1, RRBP1, MAGED2, PPIH, DDX3X, TPRN, MYBBP1A, RFC1, TRIOBP, MRPS16, FIP1L1, PKP3, DHX30, MRPL49, BCLAF1, DHX9, DAPK3, COASY, PPP1R18, POLR1C, MRPS23, PIBF1, MAGT1, TRA2A, NKAP, TTYH2, CFAP20, MRPS21, RPL19, MTREX, CCT6B, DDX17, DST, SAP18, U2AF2, ERLIN1, EIF3D, KIF2A, RPS6, GLUD1, CLK2, ACSL4, RBM15, SRSF1, MRPL48, IMMT, RPL37A, MRPS22, RPA2, AFAP1, COPS8, CRNKL1, COBL

Column: ADVS-11-2309588-s004.xlsx-Table_S3-Gene_1
Genes (86): SRRM2, MRPS17, RBBP6, METTL22, LUC7L3, RPA2, POLR2I, PTMA, SAP18, AKR7A2, PNN, MRPS21, PIP, DCD, VIRMA, RBM15, CCT6B, HBB, EXOSC2, SRSF1, PRP4K, SEPTIN4, FMR1, ERH, SRSF9, MRPS18B, CLTB, SRSF10, CLNS1A, U2AF1, HBA1, TSLIG3A, ATP6V1F, RBM39, BLVRB, RPA1, SRSF3, MRPS10, CPSF4, TAF15, SRSF7, SPATA7, MRPS25, CSRP1, THRAP3, KCTD5, MRPS22, ACTBL2, MRPS23, TOP3B, HSPA6, TRA2A, AK1, SNRNP200, PGAM5, COL3A1, RPA3, DAP3, FKBP1A, POR, PPM1B, FXR1, EXOSC9, CFAP20, AMPD2, CPSF1, DNAI7, TRA2B, WTAP, BCLAF1, ANKRD35, MRPS28, FBXL13, SLTM, LCN1, RNPS1, MNMIP1, MACF1, CHTOP, JMJD6, PRSS3, MRPS27, SSBP1, CSTA, NUFIP2, TBL2

Column: ADVS-11-2309588-s004.xlsx-Table_S3-Overlapping_proteins
Genes (53): CPSF1, PNN, JMJD6, SRSF1, EXOSC9, TAF15, SNRNP200, MRPS10, MRPS28, MRPS22, SPATA7, TRA2B, BCLAF1, RBM15, VIRMA, PGAM5, MRPS25, TSLIG3A, LUC7L3, SRSF7, MRPS27, CFAP20, RBM39, TRA2A, U2AF1, SSBP1, MRPS17, TBL2, RPA1, CPSF4, SRSF3, DAP3, CLNS1A, PRP4K, RPA2, SLTM, THRAP3, NUFIP2, FXR1, SAP18, RNPS1, POR, ERH, SRRM2, SRSF10, WTAP, FMR1, HSPA6, MRPS18B, MRPS23, RBBP6, CCT6B, MRPS21

Column: ADVS-11-2309588-s004.xlsx-Table_S5-GeneID
Genes (1797): INVS, PNCK, MRRF, CDK18, ARL16, FAM76B, HTT, LEMD3, TMEM80, GPS1, MTMR2, ARFRP1, NPM1, ARRDC1, PHF8, NPEPPS, PTGR2, EIF4A2, IPO4, HSP90B1, ACAD11, EIF3I, C1orf159, PSMA1, PSME2, VPS52, MAMDC4, THADA, BICD2, PRICKLE3, SNRPE, GGNBP2, ADM, ATXN2L, NDEL1, SLC1A3, STX18, BMAL1, SLC27A1, NMRAL1, CEP120, ARSA, ACAA1, SBF1, RPS24, CDIPT, ISCU, PNKP, DZIP3, JAG1, LDHD, HAUS5, TTLL3, PPP1R35, FAM219B, SYNE4, USF2, SNRPA1, EIF3M, PGAP2, DHX37, NECAP2, KRT80, POLE3, PQBP1, COPS6, TCIRG1, TMEM116, NDUFS2, IQCK, KLHDC2, MICALL2, CC2D1A, MAPK15, BLTP2, KRT15, HRAS, IL17RC, TMEM8B, SNAPC4, METTL3, ABCA2, ADSL, KAZN, RIOK3, POMZP3, RRP8, FBXL6, MPV17, RARS2, CELSR2, B4GALNT4, DHRS2, MKRN1, NARS1, ZDHHC11B, BHLHE40, PITRM1, LRRC41, MTHFR, BET1L, YBX2, CTC1, KIF12, KLK2, CASP4, XPNPEP1, PTPRN, SGTA, CCDC82, SYVN1, WAC, IRF3, SDC3, CRIP2, COP1, MLXIP, CCDC9B, TBCD, P4HTM, FASTK, WHRN, HNRNPH1, DPH7, YIPF3, ELF3, SASS6, METTL17, DDX3X, SLC38A7, ANKRD54, CRTC2, SERAC1, VPS13D, FAN1, C1orf35, SREBF1, PSD4, LRP8, MYD88, SLC12A4, ANKRD52, PHKG2, TFG, ABCF3, ZFPL1, POMT1, INTS3, DPH1, CHCHD5, HDAC7, TAF2, MROH1, TSNAXIP1, ATR, SLC10A3, WDR83, TOX4, ZNF3, WDR19, CTSA, ORMDL1, CDC37, MARCHF6, SF3A2, ACBD4, SMTN, DNAJB12, CHRD, ANKS3, RNF213, NEURL4, NME4, ALKBH6, OTUD5, KCNN4, KCNAB2, MRPL52, MYBBP1A, WDR46, MED1, SRSF4, TAMM41, FDXR, RPS9, SSR2, SMARCC2, DKC1, AMT, TUBG1, AP3B2, EIF4A1, DDX23, HNRNPA2B1, SEMA3B, ELP1, EXOC3, WDR54, PTPN6, RPL23, PHYHD1, UBXN4, RREB1, STK40, CRAT, CENPX, EME1, SFT2D1, TRAPPC6B, RABGGTA, TNFRSF10B, NBEAL2, RAB15, ACP6, TXNRD2, ZNF655, COG2, LRCH4, MAGIX, EIF2B4, RACK1, NPC1, ELMOD3, FLOT1, VCP, TAF5, UVSSA, SNRNP25, HDAC3, DDIT4, NICN1, CHKB, TRMT1, ILKAP, SPMIP8, CLUH, CUTA, TPP2, CAD, AP2M1, SNAP23, PCYT2, SLC29A1, NDUFA11, GAK, FLAD1, BTBD3, RAB26, ZDHHC13, AZIN2, SCLY, PPIL2, SPEG, NSD1, PHF1, KIF22, PABIR3, DCXR, SEPTIN5, STOML2, PRPF39, CNBP, TSEN2, SZT2, ADAR, ARHGEF4, SRA1, UBL5, MLXIPL, NAA40, LLGL1, PEX1, AQR, QKI, RELA, OGFOD2, MAN2B1, OSGEPL1, CACTIN, TRIM2, NUDT17, HDAC6, PPME1, INTS11, TCOF1, IDH3B, ORC2, CFAP92, NPHP3, PIK3C2B, RASSF7, STRN4, PLSCR3, LRRC57, PNISR, CCNK, ILK, RBM25, CTSK, POLR2G, MDP1, NOP16, FDX2, GSTK1, SH2D3A, TCAIM, SUOX, EXOSC9, DRAP1, FSCN2, U2AF1, NRBP2, TMEM161A, MAP3K14, WDR90, SLC2A6, HNRNPH3, RASAL1, LRRC46, DUS4L-BCAP29, MFN1, RGL2, TJAP1, ZNF232, DGKZ, ZNF789, RPS6KL1, PHGDH, CDK2, FAHD2B, MAN1B1, NT5DC2, C14orf93, BTN3A1, TMEM191B, FRMD5, FAHD2A, DIMT1, ETFDH, PLEKHG4, DLG4, LARP7, MGAT4B, NT5C, EME2, DDX20, FBXW5, AP1G2, ARHGAP32, GDPD3, SCRN2, POP5, B4GALNT3, EIF4G2, HACL2, GSDMB, L3MBTL1, ANKRD13B, USP42, ZMYND15, CPNE2, GTF2H2, AKR1C2, MED25, GTPBP3, SCRIB, PTGES2, MIF4GD, TRIM28, TMEM184A, FAM50A, HECTD3, TOPBP1, KRTCAP2, NAGK, CSNK1G2, ZNF248, TKFC, ADAMTS10, YARS1, PTCD3, CIAO3, SLCO1A2, CYP3A5, BRAT1, TIMM17B, RPS6KB2, MTA1, CREB3L4, IFT122, SNX15, AKT1, UAP1L1, GTF2H4, ZFYVE26, SIGMAR1, CLMN, MAPKBP1, ZNF383, METTL23, TPT1, RBM45, NEK8, RIPOR1, YIF1B, EPHB6, PPP2R5D, SPAG5, JMJD8, EML2, CNPPD1, PTK7, OSBPL2, ARL6IP4, SLC22A5, ZBED11, IFITM3, BRPF1, PPM1M, WDR81, RNH1, BACE1, ZFP62, MIER1, POGZ, HAUS7, TRIP10, RND1, RCHY1, DVL1, KDM1A, RGP1, HCFC1R1, WDR74, MZF1, PACS2, TMEM59L, TUBGCP6, ULK2, LRP1, SEC16A, PMM1, ARHGDIA, TEFM, HEXA, DRG2, SNX27, PLXNB2, UNC45A, HDAC10, KLHL35, NR1H3, STAT6, FANCI, OTUB1, DPM2, HSPD1, VPS37A, GIT1, STAT3, NONO, BAX, UCKL1, LSM7, GPT, C9orf72, CLK4, CUL7, ZNF317, MACF1, HDLBP, B4GALT3, BAP1, NPHP4, ALS2, BSCL2, TMEM52, RNF123, TSPYL2, UFD1, DDX17, CYB5A, TCTN1, BBS2, NCOR2, NUDT6, LSR, NSUN5, KANK1, EXOSC10, ITPRID2, PITPNM1, SIRT7, RPL10A, RANBP1, UBXN1, TSPAN31, ARHGEF16, SMAD4, RSRP1, PSMB10, MRPS22, NAT9, CMTM4, COL9A3, HEY1, IFT22, FTSJ3, ZDHHC5, ZNF517, TEDC2, ATP13A2, SEC14L2, C21orf58, DALRD3, RETREG2, TRIM41, RP9, FHIP2B, SLC35H1, MMP11, CNOT3, ETV4, CCDC150, TFR2, EFTUD2, ALDH3A1, STUB1, DRC3, CEP131, ARMC10, BRIP1, FZR1, PHPT1, ABTB1, GALT, PI4KA, ZNF598, PORCN, ISYNA1, TAB3, RAB34, ZNF653, CDK5RAP3, HEMK1, GRB7, NOP2, MICU2, NUP160, MIB2, TBCE, HSH2D, RAPGEF3, FCHSD1, TNS3, ZNF76, TMEM208, RAD51D, RCCD1, TEPSIN, HNRNPA3, PRKAG1, BCKDHA, CCDC159, GUK1, CCDC90B, CLCN2, ALS2CL, SPOCD1, CSAG1, SETD5, REX1BD, NOL8, YJU2B, PNKD, SNRNP48, MFSD8, USP16, PCYT1A, GRIP2, YBX3, SLC26A6, CREB3, TAF1D, HERPUD2, SRRM1, MCOLN1, MBD1, PRMT2, SH3BP2, MAP3K6, LARS1, CDC42SE1, DXO, TMEM126B, MOB2, BIRC5, PABPC1, TLE2, TUBA4A, CTU2, SYMPK, GCDH, P2RX4, ZNF446, AMZ2, NPRL2, PHB2, RPS16, GTF3C2, NELFCD, VPS16, RAD54L2, CAMK2B, CDCA5, ITSN2, COPS5, HFE, AGPS, HMGN1, RBL2, RLIG1, NOP53, THAP7, AAAS, CCDC24, IBTK, F11R, DDX1, MCAM, CDK5RAP2, TSC2, NLRC5, PELP1, GBF1, TSPAN1, FIBP, ZC3H11A, IFT43, NDUFS7, APBB3, PPOX, AKNA, EXOSC2, E2F4, UBE2T, U2AF1L4, TMEM94, PIGO, TRPT1, CEP95, SOCS2, LIMS2, ABCB8, GMPPB, MYEOV, MTMR11, PTBP2, DECR2, CD46, APTX, DUS1L, ILF2, UNC119, CXorf38, VPS51, AP5Z1, RPS15, SPSB3, HPS4, MED12, IRF5, HSF4, DGCR8, USP5, POLR3GL, RELL2, SGSM2, ATP6V0B, ARL8A, PIH1D1, TPP1, PML, PPIE, FBXO9, GRINA, ERCC8, ZNF333, DLG1, SMARCD3, RBM8A, PILRB, TSTD1, EMC1, CUL2, TMEM147, HSD17B10, MAT2A, PABPC4, MXD3, CEP104, TMEM150A, ARF5, TTC12, ABHD14A-ACY1, PTPN21, PCSK7, TM7SF2, LDLRAP1, PHF21A, DUSP18, ZFYVE19, SREK1, SPACA6, COMMD3, CCDC88A, RNPC3, NUP85, CSNK1D, RAD52, MOGS, DDIT3, NEIL1, MT1X, CARS1, ZMYM5, ARID5A, MCRS1, PLXNB3, DDX24, SRSF7, G3BP2, CARD8, GIGYF1, MMS22L, TUBGCP2, ADCK5, CLCC1, PREB, ADARB1, PLEKHA1, DDX19A, HADH, WDR6, USP21, LARP1, RPP30, PODXL, NPHP1, PHF12, TAF9B, WDR62, RGS2, DDX11, CDK20, PTPN18, GBP1, ROBO3, PSMC2, FOXRED1, BPHL, UBXN6, AKR1B1, TCF3, DENND5A, TSLIG3C, DEF8, PAN2, EMD, DPM1, ESPL1, FTSJ1, SLC75A1, COQ8A, SIRT5, TMEM191C, IMP4, PPP4C, SNX9, NARF, PLCD4, RNASEH2B, ATXN7L2, ARHGAP21, CTNND1, EIF4G3, PTCH1, PRKAG2, RANGRF, ASXL1, STAB1, CAPN2, ALAD, NFKBID, CYP1A1, C2CD2L, FAH, CKB, PPP1R16A, FKBP15, DDB2, PSMD11, DENND4B, AFTPH, GBA1, DPF1, TMEM218, HINT1, ZNF266, CC2D2A, KNDC1, CDK11A, RNF44, ZFP69B, EPS8L2, MDK, CCDC157, CFAP20, CNTRL, LTK, FADS3, CDK10, DNAH5, NUCLEOLIN, LLGL2, COL7A1, IQCC, HSPG2, MOK, RNF215, TNK1, CSTPP1, ADGRB2, RRP12, NR2C2, STING1, CPNE1, INPP5J, SGK1, PDZD11, NACA, TPCN1, CELSR1, QRICH1, CATSPER2, ATG4D, PLEKHG5, VCF2, SPIN3, STXBP2, IDI1, SPATA20, CACNA2D3, PRAME, OGT, QARS1, DHRS12, RAB3GAP2, UBAP2, CYTH2, EGFL8, LMNA, ZSWIM8, CD19, PRKRA, YDJC, SLC2A11, DBNL, ZDHHC6, OXA1L, SLC33A2, MUS81, CENPI, MTCH1, CCDC28B, MYO9B, SHE, IARS1, FAAH, GDAP1, PPM1F, MUTYH, MFN2, RPL31, RAB24, HSF1, PHIP, STARD3NL, NOL11, ABCB6, UBXN11, DNHD1, SMARCB1, RRAS, ASPM, CCHCR1, MAF1, CASKIN2, TGFB1I1, TSC1, PRR14, CORO1A, OPLAH, ZDHHC4, CDK16, CARD19, PCSK4, BOC, TNFSF13, MMAB, TINAGL1, CLIC3, PLK3, SPINT2, RHBDF2, BRF1, SH3TC1, MED23, DOCK6, PBXIP1, MX1, ADCY6, AXIN1, WDR13, TSPAN17, MRPL2, EIF3B, CERS4, OS9, RBPJ, RIOK1, XPOT, EIF1, SBNO2, P3H1, BCS1L, PIP4P1, DNMT1, CCNL2, UBE2Q1, VLDLR, TMEM107, NIF3L1, TRIM33, PPP2R2A, DSN1, NCAPD3, ZC3H14, GMIP, DUSP22, CIT, COMMD4, BCKDK, DNAJC19, MMS19, B4GALNT1, LIMD2, USP11, AMDHD2, PSME1, NOTUM, WDTC1, SCARB1, GFUS, IL17RB, POMT2, GADD45B, CCDC78, CFB, LUC7L, MRPL20, BTN3A3, IKBKB, PKN1, WDR91, DGCR2, MPDZ, SPHK1, BAZ2A, MTO1, WDR45, CCDC88B, PPP1CA, PAX6, EXOSC8, SIRT6, HAX1, LMNTD2, ALG5, FLII, GMPR2, ATG16L2, KLC2, CRB3, STAT5B, NAA25, SEC14L1, STK16, TSEN54, ILF3, PPP1R12C, MOCS2, PROSER3, RBM6, POLD1, DMKN, USP54, FUS, SLC25A39, TACO1, MEN1, MTHFD2, LARGE2, PIGQ, TTC5, RBM5, PTPRM, NUBP2, ACAD8, MLX, P2RX6, LRRC51, FAM241B, BRD2, RHBDF1, MANSC1, SLC2A4RG, PGGHG, COQ8B, XAB2, RPL13A, SNCB, C6orf136, CUL4B, SCHIP1, PNPLA2, GNL3, BAIAP2L2, CARS2, CC2D1B, EEIG1, INPPL1, ZFAND1, RAD50, TMEM259, DPAGT1, FNDC4, RPGR, CPSF1, ZSCAN25, LMLN, FCGRT, USE1, MVD, DNAJB2, UROD, NCAPH2, KLK1, KLHDC4, ATP13A1, ING4, MAP3K7, BCAM, MAGOHB, MECR, CTNNB1, TAFAZZIN, PARP9, NDUFA10, FIG4, WDR73, NELFE, RAD23A, TRABD, EEF1D, MTM1, ZWINT, CAPN12, RNF220, PRODH, NOTCH1, MSH5, NR2C1, NT5C2, RPL18, SETD4, DHRS1, THOC6, TRAPPC2L, LRWD1, LYPLA2, PPP2R3B, ANKRD13D, FGD3, RHOT2, NUDT22, MARS1, HOOK2, CREBZF, OFD1, C1orf174, MPDU1, SSX2IP, NSMAF, NDUFV1, NCKIPSD, TTC31, LZTR1, GLYCTK, CNTROB, ERCC3, MCM3AP, VPS28, SPG7, FBXO27, LYRM9, KDM5C, NUDT8, CSK, WWP2, MINK1, CYB5R1, ENDOV, CFAP119, ERLIN2, GORAB, DDX55, PLCE1, ABCC3, FAM111A, ITGB1, RPS7, SF3B1, OAZ1, PLEKHJ1, AMPD2, AKT2, PABPN1, CCDC14, COMMD7, PSRC1, PLPBP, HDAC1, MAP4K2, RWDD2B, RNASEH2A, TRIM66, GATM, MEGF6, PARN, CFAP298, TTC8, PICK1, ST3GAL1, RABEPK, ASPSCR1, NCAPG2, SULF2, MBD6, RBM39, HSPA9, MSTO1, CNKSR1, HERC5, SHFL, MATR3, MRPL55, ABCC10, ACY1, CAPRIN2, PLCD1, SHKBP1, KCNH2, SLC47A1, BUD23, DPP9, GCC2, F12, AARS1, HELZ2, EFNA1, DYNC1LI1, RNF40, CYP4V2, NIT2, DRC12, MYH10, PDZD7, HLA-F, THOC1, AKAP8, MIIP, BAIAP3, VAMP1, CLN3, EML3, VARS1, SLC25A37, ZSCAN2, FLNA, GOLGA2, CRELD1, CRACR2B, VARS2, SLC4A11, RABL6, COQ10A, PER1, CEP63, DHRS4L2, CCDC57, PRP4K, GCA, IFT140, BMI1, PGAP3, TCEA2, SRSF5, MYO15A, SMOX, ABCA7, ANKLE1, NMT1, MSL3, LIN37, CHRNB1, RELT, STARD3, NUDT5, DAPK1, LOC102724594, MAN2C1, BCL3, RAB4B, RPS6KB1, PSMC4, PRPF31, PRPF40B, MCM7, CSRP1, IFT27, PREX1, ERBB3, ZCRB1, RPP21, MKNK2, ACAD9, SLC44A2, RPRD1A, PRIM1, KIZ, TRMT2B, MLST8, EZH2, TANC1, KHDC4, ABCC5, PSMD13, TCF25, SLC2A3, MICAL1, MPPE1, RPAIN, BLTP1, XPO1, MAEA, SELENBP1, COQ6, IMPDH2, PDE4A, KAT8, GGA3, NECAP1, TCEAL4, MED17, HARS1, KRI1, SEPTIN4, JMJD7-PLA2G4B, FMR1, RNASEK, DNAJC2, SKP2, COMTD1, TFAP4, ITGA2B, OBSL1, TBL3, DDX47, RSRC2, ADD1, ZCCHC8, NECAB3, DNASE1, DNAJC11, POLR1C, TJP2, ATAD3B, COG4, TIMM21, RUSC1, IRF9, CWC15, ZGPAT, METTL25B, PHF7, TRNAU1AP, GET4, GPS2, PAXX, IL11RA, SPRYD3, ABHD17A, DDX5, NXF1, MAPK7, NME3, MRNIP, DMPK, TONSL, CFAP70, CTSZ, S100A13, LMF2, MAP2K2, STAT2, CCAR2, PTMA, PMPCA, SHMT2, TIAL1, ARGLU1, TMEM79, KATNB1, MYO7A, GBP3, MYO18A, GRSF1, HTRA2, REV1, TBC1D20, DMTN, EIF2B5, C1R, DRC4, ACO2, EXOC7, RTF2, KDM3A, ALKBH2, ARHGEF1, RIPK1, ASL, CCDC136, PWWP3A, KMT2B, USP14, MTUS1, LARP1B, TIMCC, CHMP1A, SAMHD1, FLNB, NGDN, CIITA, PLAGL1, TTC19, NOP56, CDCA3, HEMK2, WDR11, MCRIP2, MAPK12, ACTR1B, SNRPB, TNS2, SPATA7, TMC6, GLB1L3, NAA10, CUL9, PHF19, SMYD2, RNF207, NADSYN1, INO80E, GTPBP2, RABGGTB, SLU7, TAF11, P4HB, SYNE3, BTN3A2, NT5C3B, MAP3K12, RGS11, RAD9A, AHI1, CD151, TECR, PFKL, BECN1, DGAT1, HMGN2, MTG1, RMND1, ANAPC5, CDC40, PLEKHH2, RPAP1, DENND2B, TNFRSF25, MIDEAS, CENPT, PNPO, ACADVL, GNPTG, NF2, QTRT1, ARHGEF40, NPR2, ZNF7, RHPN1, DENND4C, KLK4, TRA2A, TRIP6, TMEM175, EWSR1, POMGNT1, TUBGCP4, EEF2KMT, HEXD, MAOA, PLXNB1, CACNB3, SUGP2, CHD8, SGSM3, UCK1, NDUFAF7, KDM6A, RAB3IP, FMNL1, HID1, TYMP, SLC4A2, ARID1A, MYLK, YKT6, TTC14, ERCC5, BSDC1, DDX39B, SPAG4, NSMF, CPLANE1, SSH3, CUEDC1, APEX1, ZSWIM7, CENATAC, NAPRT, CXCL3, GALE, CFAP69, NISCH, SETDB1, GABARAPL1, DCAF7, EHMT2, NUP54, FAM133B, IDH3A, SNX14, PFDN5, EFCAB7, FGFR1, GSS, CIRBP, VPS26C, NUMA1, E4F1, ZNF181, SDR39U1, NDRG2, GTF3C1, MAN2A2, MFSD2A, TRMT13, NFKB2, FCSK, RAB37, STX10, ENOSF1, ATP13A3, TPM1, HNRNPC, PSMD4, NCAPD2, CYP4F12, GMPPA, CLTCL1, EFCAB14, AK2, AKIP1, WHR1, USP2, MSL1, PIGA, GPAA1, PSMB9, DDX51, DGKA, PISD, ESRP2, OSBPL7, CEP290, MXRA8, ENTPD8, PCBP4, MED13L, VRK1, SAT2, ARFGEF2, KMT2C, CIAO1, COPB2, ARAP3, RPL10, SLC25A45, SKIC2, HSD11B1L, POLM, CARMIL3, IFT172, CRIP1, HGS, FLT4, ZBTB17, MDGA1, TBK1, DCTN1, SLC37A4, FBXW10B, RNPEPL1, TERF2, CLK3, ENO2, GRK2, SUPT7L, STMN1, EFHC1, GLA, STARD9, PFAS, NUP62, ACD, CDCA7, DNAJC4, PLD2, SLX4, KRIT1, MTX1, HIP1R, RNF126, AP3D1, MAP7D1, RALGDS, ACCS, AIFM1, DVL3, USP20, LAS1L, ATRIP, MOSPD3, DDX27, SUN1, DNAJB11, PFKM, CENPV, CHPF, MAGEA11, CFAP410, RAB18, ARAP1, AREL1, RMP64, EDEM3, PNP, MAU2, ELP5, ABHD16A, ABCD4, CPSF7, GGA2, NOC3L, CCS, NDUFS3, IZUMO4, ZCCHC18, BDH2, GORASP1, ANKZF1, WBP1, MAP2K1, KMT5C, PLPP5, PRC1, ABCG4, FBF1, SLC7A6OS, FXYD1, DCAF13, ALDH16A1, COL1A1, RMND5B, GPATCH4, TROAP, XRCC1, SCFD1, MRPL28, LRPPRC, NKTR, TAF6, SEC24C, KLF4, NEK9, ELAC2, PRX, TTLL6, ZNF300, ATP7B, RETREG1, CLK1, ZNF692, ZMIZ2, ZFAND2B, ZFC3H1, NDRG4, ADA, THOP1, DHX57, ATP5MC1, TSPAN4, CAMK1, DDX39A, HARS2, L3MBTL2, TMEM222, SPECC1L, LIME1, RPL3, LGALS9, C8orf58, RFNG, C8G, ABCG1, ATAT1, MOV10, FBXO11, HAGHL, RNF214, ALPK1, SLC25A25, CCNDBP1, PTPRS, NTRK1, SCYL1, BCO2, APBA3, ABHD11, CXCL2, ESYT3, WDR55, DENND6B, CIMAP3, SORBS3, DCTN2, MITD1, RMC1, CALM3, SFI1, LTA4H, RGL3, EDC4, LAMB2, PSMB8, CACNB4, ALDH3B1, PIAS3, AAMP, CASP2, SRSF2, CAMKK1, RASSF4, SMPD4, MTA2, FAR2, NEK5, PIDD1, VPS13B, TRMU, EFCAB12, DDX41, LPCAT4, STX4, ADAM17, GSTZ1, CERS2, UQCRC1, POLG, PDXDC1, BRMS1, BBS1, ENTREP1, GNB2, GGCX, ECI2, AACS, ZYX, NFKBIA, JTB, ELMO2, AUP1, CTSF, SUN2, CDCA2, ETFA, ULK3, RBCK1, MARK2, HMG20B, ACAD10, FSAF1, CHTOP, ATG16L1, TRPM4, KLHL21, AKAP8L, GSAP, SNX22, SPAG7, RAB11FIP1, TAF1C, EGLN2, IFI16, CXXC1, IFRD2, TAF1, TMEM138, PDCD6, ITGA7, CBARP, ARHGAP27, NGLY1, DUS3L, PIGT, TOP3B, ZNF10, PRMT5, DCAF15, STAMBP, CHCHD7, SLC5A6, PLEKHG3, ECSIT, PINK1, VEPH1, CLCN7, ACVR2B, RAF1, CTPS1, HMBS, MROH6, TRAF4, UBE2V1, CALCOCO1, TMEM234, ITGB1BP1, PSMC3IP, TPM2, HLA-DMA, TMEM91, LFNG, DHPS, CYB5D1, WDR24, DPP3, ITGA3, MKS1, FKRP, NIT1, ALG1, SLC25A1, XBP1, SMC3
